Paper: PMC7468611
Gene lists read by software from the paper's tables and supplementary files (Rummagene). Names were converted to human gene symbols, whatever the organism studied; row order is not kept.

Column: BMRI2020-5610658.nxml--Gene_1
Caption: **Table 5**  Results of two-locus SNP-SNP interactions detected by SAMA on AMD datasetKDM4CMED27NCALDCOPS7AEGFEM1PZNF518APPATDDX3XANK1BBS9PPP3CANEDD9
Genes (11): ANK1, BBS9, COPS7A, DDX3X, KDM4C, MED27, NCALD, NEDD9, PPAT, PPP3CA, ZNF518A
